Paper: PMC7081548
Gene lists read by software from the paper's tables and supplementary files (Rummagene). Names were converted to human gene symbols, whatever the organism studied; row order is not kept.

Column: 13073_2020_727_MOESM1_ESM.xlsx-Table_S1-Unnamed_7
Caption: All 7**1**  Additional file 1: Table S1. SNV data for all patients. Table S2. CNV data for all patients. Table S3. CNV cluster definitions. Table S4. Synoptic review of dermatopathology. Table S5. Association between relapse and genomic sequencing (N = 52)
Genes (375): CDKN1B, CBLB, AURKB, ALK, KDM5A, ABCB11, ATM, NSD2, CRLF2, KAT6B, SYK, MAP2K4, WRN, CCND1, TET2, ARID1B, AR, SOS1, XPO1, CASP8, TENT5C, CIC, APC, VEGFA, RACK1, NKX3-1, TFE3, MSH2, RNF8, CDK6, RAD50, PPM1D, CARD11, MUS81, JAK2, CDK2, DDB2, HNF1A, NFKBIE, NSD1, ERBB4, MCL1, PTPN11, MEF2B, SUZ12, BRD3, RAD21, STAG2, CBFA2T3, BAP1, ERCC4, PTK2B, GNAQ, FGFR4, FANCL, TSC1, SS18, FAAP20, SLX4, KDM6B, C11orf65, EXO1, SMC3, RAD54B, TCF3, ERBB2, TCF7L1, PRKDC, BRAF, MYBL1, U2AF1, POLQ, NEGR1, FAAP100, IGF2, TP53, NFKBIA, PPP2R1A, MUTYH, ERCC2, TRIM37, FANCG, PTEN, PRKCZ, CDKN1C, ARID1A, PALB2, PRDM1, RHOT1, FLCN, EZH2, KDR, RIT1, SF3B1, PDGFRA, GATA6, RELA, MSH6, ERCC5, NECTIN4, FANCI, CRTC1, RHBDF2, CUX1, MITF, NFKBIZ, PRAME, PAXIP1, USP8, CXCR4, BCL2L1, RUNX1T1, NT5C2, ARHGEF12, WAS, KMT2D, SMC1A, RAD51D, BUB1B, GBA1, BCL11B, CYLD, NOTCH1, NTRK3, BCL2L12, ETV5, ERCC3, KIT, SMARCA4, EXT1, XRCC5, TLR4, IDH1, GSTM5, IRF3, ETV6, SDHD, NR0B1, PRPF8, CSF3R, MEN1, H3C2, CDKN1A, BCL2, HRAS, SLC34A2, FLT4, CD79B, BCORL1, SETBP1, MAP3K1, TMPRSS2, POLE, SMARCB1, EPCAM, H3-3A, FGFR3, AKT2, SLITRK6, CDC73, REL, BRIP1, NTRK2, MTA1, PIK3R1, RBBP8, SMAD4, TNFAIP3, BCL6, SMAD2, FAS, IKZF1, TCF7L2, DIS3, AKT1, TERT, TOE1, FBXW7, EXT2, CHEK1, ETV4, TP53BP1, DNMT3A, CSF1R, FUS, KLLN, IGF1R, TLX3, MLH3, H3C3, CDK9, RHPN2, SOX9, MCM8, PMS1, PTCH1, RECQL4, KIF1B, NF2, STAG1, SBDS, CDH1, PTPRD, EP300, DMD, PML, GPC3, GATA4, BLM, CD274, PHOX2B, DDB1, GLI2, BRD4, TSC2, PDGFRB, RBM10, PIK3C2B, ZNF217, FANCM, ESR1, CDK5, CADM2, FAN1, BABAM1, EGFR, SMO, OGG1, TAL1, CDKN2A, PTK2, FANCD2, ITK, PRKCI, MED12, CREBBP, USP28, IKZF3, NSD3, H3-3B, CDH4, FANCF, DAXX, CCNE1, CALR, DEPDC5, XPC, ATRX, MYC, NTRK1, ALOX12B, SULT1A3, KMT2A, AKT3, FGFR1, EWSR1, GNA11, ERBB3, CTNNB1, RASA1, COL7A1, PNKP, HELQ, POLB, HMBS, KAT6A, POT1, MYCL, NFE2L2, YAP1, FAT1, DICER1, PTPN14, PAX5, CIITA, DOCK8, EPHA3, MTOR, LMO3, SDHA, HOXB13, SH2B3, BRCA1, ZNRF3, EPHA5, ERCC6, PRPF40B, FANCC, RAF1, FAAP24, EPHA7, RHEB, MET, BMPR1A, HABP2, MYB, MAX, RPA1, NBN, PDCD1LG2, ARID2, CBL, FLT1, ZRSR2, FGFR2, RB1, FLT3, ATR, ABRAXAS1, ARHGAP35, FANCA, RPTOR, FANCB, RET, JAZF1, STK11, BRCA2, PIK3CA, MLH1, CTLA4, ROS1, NRG1, IDH2, FKBP9, JAK3, MYCN, GATA2, RBL2, PRF1, PBRM1, GNAS, NOTCH3, TOPBP1, PMS2, SUFU, ENG, SERPINA1, NAB2, TDG, RSPO3, MPL, ABL1, NOTCH2, TET1, POLD1, GLI1, SRC, SETD2, RAD51C, NEIL3, ARAF, AXL, GLI3, DDR2, B2M, CDK4, ASXL1, CBFB, QKI, FANCE, ETV1, MRE11, MAP2K2, BCOR, PRSS1, RARA, CHEK2, PRKN, MAPK1, KCNQ1, NF1, HFE, KDM6A, PPARG, FH

Column: 13073_2020_727_MOESM1_ESM.xlsx-Table_S2-Unnamed_1
Genes (479): CREBBP, NUTM1, TET2, CDK1, PIM1, UROD, TSHR, RPA1, TRIM37, U2AF1, CHEK1, MTA1, MEN1, CRTC1, NECTIN4, HNF1A, IKZF1, TCF7L1, SOX2, SRSF2, CRTC3, CDK8, SPOP, BRAF, PDGFB, XPC, GATA2, MCL1, NFE2L2, SMAD2, CDKN1B, YAP1, NEGR1, CD79B, BUB1B, ERG, ERCC5, TDG, EXT2, MAX, CASP8, POLQ, AKT3, FANCA, ETV5, ELANE, FKBP9, FOXO1, NPM1, IDH2, NR4A3, ERBB4, USP28, DMC1, RAD54B, KDM5A, MRE11, POLD1, RET, SH2B3, PPP2R1A, BCL2L12, ITK, KDR, DNMT3A, BIRC3, EGLN1, CADM2, CEBPA, FANCI, IDH1, SETD2, ARHGAP35, TMEM127, ESR1, EGFR, CBL, CUX1, PSMD13, MYCN, FLT4, CBFB, CRLF2, SDHAF2, RHOH, INSIG1, HFE, CTLA4, FANCF, HMBS, WWTR1, XRCC5, ZNF708, TSC2, CTNNA1, CTNNB1, SMARCE1, PHF1, PRDM1, MAP2K1, JAK3, DEPDC5, FAAP24, GLI1, ALK, ATM, GPC3, KCNQ1, CDK5, RARA, FAN1, NPRL2, POLH, ERBB3, RAD51, PTK2B, BCORL1, FH, NOTCH3, B2M, LMO1, POLB, GNA11, CBLB, BRCA2, KEAP1, JAZF1, VEGFA, PPARG, NTRK2, NBN, DDB2, SDHC, RBBP8, MITF, RELA, ETV6, SOCS1, BRD3, EWSR1, CDKN2B, SMO, CCND2, TNFAIP3, XPA, EPHA3, SERPINA1, PRPF8, MTOR, NKX3-1, JAK2, LMO2, GATA3, HRAS, PRKCI, GNAS, SDHD, FGFR2, JAK1, FIP1L1, BLM, ALOX12B, LIG4, BRCA1, KDM6B, ID4, CTCF, CDK4, CIITA, RINT1, NEIL3, DIS3, RPTOR, SMARCA4, RAD21, CDK6, STAG1, RAD51D, SS18, EED, ACVR1, ENG, NFKBIA, NTHL1, NSD1, DOCK8, MGA, OGG1, RUNX1, KAT6A, CALR, ABCB11, SDHB, KMT2A, CDC73, XRCC6, MPL, PTCH1, RHOA, DMD, BCOR, CARD11, DAXX, XPO1, NTRK3, REL, DDR2, NOTCH2, COP1, TET1, PDGFRB, FAAP20, POLE, EXO1, AKT1, MYD88, CIC, KLF2, TAL2, PDCD1LG2, ARID1B, DIS3L2, FBXW7, FAT1, BCL6, EXT1, SF1, CXCR4, FANCE, ERCC6, MBD4, EPCAM, PMS1, FGFR4, FAAP100, FANCG, RAD50, POT1, BCL11B, KMT2D, ERCC3, NRG1, CDK9, CDKN2A, NEIL2, SLC34A2, USP8, SF3B1, ERBB2, RAC1, IGF1R, MYCL, PML, PNRC1, PHF6, BARD1, PTPRD, RICTOR, NF2, NSD2, MAFB, ERCC1, AXIN2, SUZ12, CSF1R, FAS, ABL1, BMPR1A, FANCL, TSC1, TEX12, SLX4, H3-3A, EPHA5, PRKN, RASA1, BCL2L1, RHOT1, MLH1, ASXL1, FGFR1, NSD3, RIT1, MAP3K1, RPL26, MYC, MLH3, SRP19, RHEB, WRN, ARHGEF12, PAXIP1, SOS1, QKI, ABRAXAS1, RUNX1T1, TAL1, CDKN2C, CRTC2, RECQL4, MUS81, TOPBP1, PMS2, PTPN11, AXL, SMAD4, KRAS, CDH1, CDKN1A, PRAME, KLF4, MAF, PALB2, CDKN1C, BAP1, SLC25A13, FLCN, WT1, XRCC4, NOTCH1, RHBDF2, XRCC1, PRKAR1A, KIF1B, CCNE1, PRPF40B, EZH2, EPHA7, TP53BP1, SUFU, BRD4, KLLN, FAH, EP300, SRC, NRAS, ROS1, PDGFRA, PRKCZ, HABP2, TLR4, AURKB, KDM6A, LMO3, CDK2, ETV4, SMC3, FGFR3, TLX3, YWHAE, RHPN2, TRAF7, CCND1, MET, ID3, MDM2, PIK3CA, NUP214, DDB1, DCLRE1C, IL7R, TRAF3, NKX2-1, HELQ, MEF2B, PBRM1, GBA1, MYBL1, FLT1, TCF3, NTRK1, IKZF3, RB1, TCF7L2, NT5C2, TMPRSS2, KIT, RACK1, NFKBIZ, CBFA2T3, MAPK1, SMC1A, NPRL3, PAX5, ZNF217, VHL, FANCC, SYK, AURKA, COL7A1, PPM1D, CD274, NCOA2, GSTM5, ERCC2, SQSTM1, SDHA, FOXL2, XRCC3, MSH2, PRF1, SMARCB1, MDM4, RBL2, CHEK2, FOXA1, CCND3, SETBP1, CSF3R, PIK3C2B, UIMC1, FANCD2, ARAF, MUTYH, GLI2, PTEN, TENT5C, BCL2, STAT6, ZRSR2, BRIP1, UBE2T, MAP2K2, BABAM2, TERT, NFKBIE, ARID1A, STK11, GATA4, NF1, RNF8, APC, GATA6, MTAP, GALNT12, RAF1, NAB2, CD58, AKT2, HOXB13, PNKP, PHOX2B, MCM8, MYB, PTPN14, FANCM, GLI3, KCNIP1, MECOM, FUS, PRKDC, ERCC4, CDK12, PIK3R1, CDH4, RAD51C, SLITRK6, ELOC, FLT3, PTK2, SBDS, TP53, CYLD, STAT3, GNAQ, DICER1, MAP2K4, ATR, CRKL, ZNRF3, KAT6B, GREM1, SOX9, AR, XRCC2, RAD52, ETV1, ARID2, MSH6

Column: 13073_2020_727_MOESM1_ESM.xlsx-Table_S3-Table_S3_CNV_cluster_definitions
Genes (313): XPC, JAK3, RAD51C, FBXW7, FANCM, GNAS, SDHB, MAP2K2, NBN, RAC1, ERCC1, APC, NOTCH1, STAG1, GATA2, ATM, POLD1, NOTCH3, NEIL3, CRKL, KIF1B, MRE11, CDK1, TCF3, TSHR, SMARCE1, HOXB13, MEF2B, MDM4, FANCF, XRCC3, CCND1, DIS3L2, ARID1B, XRCC1, COP1, FANCL, JAK1, TRAF3, CD79B, RAF1, BRAF, SMAD4, SUFU, MTA1, DMC1, BCL11B, CTLA4, PIK3CA, FOXA1, NFE2L2, KDM5A, PMS2, KIT, PPM1D, TOPBP1, PBRM1, MUS81, SRP19, TET2, AKT3, ERCC2, SETBP1, CBFA2T3, ERCC6, MCL1, NF2, MGA, HABP2, STAT3, GSTM5, BRIP1, PNKP, FAAP20, CSF3R, NUTM1, GATA3, FH, PNRC1, CTNNB1, CALR, RAD21, MAP2K4, TNFAIP3, MYB, FAS, NFKBIA, PAXIP1, PRKCI, H3-3A, TSC1, NFKBIZ, CDK9, RASA1, BCL2L12, ID3, CDKN1A, RBBP8, TLR4, CTNNA1, QKI, PDGFRA, CRTC1, XRCC2, YAP1, CRTC2, HMBS, HFE, NKX3-1, NEIL2, MLH1, POLH, PRKAR1A, ARHGAP35, IDH1, KMT2A, DDR2, ETV4, WT1, KAT6B, DCLRE1C, CCNE1, ERCC3, CDH4, PPP2R1A, SMARCB1, MAF, PTPN14, TRIM37, NEGR1, DDB1, RIT1, RET, EPHA3, CDKN1C, ROS1, OGG1, TCF7L2, BCL2, NKX2-1, ESR1, DDB2, BCL6, FAN1, GATA4, FOXL2, ELOC, CDKN1B, KDR, ARHGEF12, NOTCH2, MTAP, FANCD2, KEAP1, ITK, AXL, EP300, AKT1, ETV6, NRG1, FGFR2, RELA, EGLN1, BMPR1A, TP53, PPARG, RAD52, SERPINA1, WWTR1, RNF8, USP8, EPHA7, SF3B1, MLH3, MYD88, PIK3C2B, HELQ, ABCB11, PRDM1, KRAS, NECTIN4, PTCH1, TENT5C, CDC73, MEN1, BRD4, SPOP, FAT1, ARID1A, COL7A1, MAFB, PMS1, AXIN2, PIK3R1, KLLN, KAT6A, TMEM127, GLI2, EPHA5, CADM2, MAPK1, RHPN2, REL, CDH1, USP28, XPO1, SDHD, MUTYH, KCNQ1, JAZF1, CASP8, MBD4, XPA, CBL, BAP1, EZH2, FANCE, EWSR1, CTCF, GNAQ, ZNRF3, MYCL, STK11, LMO2, FANCC, ID4, MITF, DICER1, MTOR, XRCC6, POLB, VHL, BRCA1, PIM1, PDGFB, GBA1, CHEK1, PRF1, SYK, RARA, AKT2, ATR, GATA6, PSMD13, FAAP24, RHOA, HRAS, TAL1, WRN, CBFB, RAD54B, PTK2B, NRAS, ACVR1, ABRAXAS1, MPL, MECOM, EXT2, RAD51, GNA11, NTRK1, NSD3, TET1, AURKA, NCOA2, SMARCA4, YWHAE, CIC, CCND3, NTRK2, ETV5, MAX, CCND2, UBE2T, RPA1, ZNF217, ABL1, ERBB2, SDHC, SMAD2, FLCN, NT5C2, GREM1, SETD2, ASXL1, EXO1, PHF1, ETV1, NPRL2, PDGFRB, PRKN, TEX12, UROD, RAD50, XRCC4, SMC3, SS18, FIP1L1, POLQ, RHEB, FGFR1, BIRC3, TP53BP1, CHEK2, SDHAF2, EXT1, AURKB, NFKBIE, CD58, CBLB, VEGFA, BARD1, PTEN
